Paper: PMC12508156
Gene lists read by software from the paper's tables and supplementary files (Rummagene). Names were converted to human gene symbols, whatever the organism studied; row order is not kept.

Column: 41467_2025_63892_MOESM4_ESM.xlsx-Figure_1A-Figure_1A
Genes (70): AADAC AADACL4 AANAT ACAT1 ACAT2 ADA2 ADAD2 AK6 AMDHD2 ARID4B ASPNAT CASD1 CRAT DBT DLAT ELP3 EP300 ESCO1 FASN GCAT GNPNAT1 HAT1 HDAC11 HDAC4 HDAC8 HDAC9 KAT2A KAT2B KAT6A KAT6B KAT7 KAT8 KRT23 LPCAT1 LPCAT2 LRCH4 MRGBP MTA2 NAA10 NAA16 NAA20 NAA25 NAA30 NAA38 NAA40 NAGS NAT1 NAT2 NAT8 NCEH1 NDST1 NDST2 NDST3 NDST4 NOC2L OGA PIGL RBBP7 SAP18 SAP30 SAP30L SAT1 SAT2 SATL1 SF3B3 SIN3A SIRT5 SLC38A3 SLPI SUDS3

Column: 41467_2025_63892_MOESM4_ESM.xlsx-Figure_1B-Unnamed_0
Genes (10): AANAT ACAT2 ADAD2 CRAT DLAT ESCO1 GNPNAT1 KAT2A KAT7 SLPI
